Paper: PMC11804299 (part 2 of 3)
Source: Rummagene, which extracts columns of genes from supplementary tables. Genes are given as human symbols even where the study used another organism, and not in the table's order.

Column: ALL-80-570-s003.xlsx-C4-gene
Genes (2186): AASDH AATF ABAT ABCA7 ABCD1 ABCF1 ABCG1 ABHD15 ABHD2 ABHD5 ABHD8 ACAA2 ACAD10 ACADVL ACAP1 ACAP3 ACBD5 ACCS ACIN1 ACO1 ACP3 ACP5 ACSF2 ACSS1 ACTB ACTG1 ACTN1 ACTN4 ACTR10 ACTR1A ACTR2 ACTR3 ACVR1B ADAM19 ADAM28 ADARB1 ADD1 ADD3 ADGRE2 ADGRE3 ADGRG3 ADH1B ADIPOR2 ADORA3 AEBP2 AFAP1L1 AFF4 AFTPH AGER AGFG2 AGL AGO3 AGTPBP1 AGTRAP AHCTF1 AHR AK2 AK3 AKAP11 AKAP13 AKAP9 AKNA AKT1 ALCAM ALDH3B1 ALKBH5 ALOX15 ALOX5 ALOX5AP ALYREF AMBRA1 AMD1 AMFR AMPD3 AMZ2 ANAPC15 ANAPC16 ANAPC7 ANKLE2 ANKRD11 ANKRD13A ANKRD13D ANKRD18A ANKRD36B ANKRD44 ANP32A ANP32B ANTXR2 ANXA1 ANXA2 AP1G2 AP1M1 AP3B1 AP5Z1 APBB1IP APC APH1A APLF APLP2 APMAP APOBEC3A APOBEC3C APOBEC3F APOBR APOLD1 APOOL APRT ARAF ARAP1 ARAP3 AREG ARF1 ARF3 ARFGEF1 ARFGEF2 ARFRP1 ARGLU1 ARHGAP1 ARHGAP11A ARHGAP17 ARHGAP25 ARHGAP26 ARHGAP30 ARHGAP4 ARHGAP45 ARHGDIB ARHGEF1 ARHGEF2 ARHGEF6 ARID1A ARID1B ARID3A ARID4A ARID4B ARL17A ARL4C ARL6IP5 ARL6IP6 ARL8A ARMH1 ARPC3 ARPC4 ARPC5 ARRB2 ARRDC1 ARRDC3 ASB8 ASH1L ASRGL1 ASXL1 ATAD5 ATF1 ATF2 ATF4 ATF7IP ATG2A ATG4B ATM ATOSA ATOSB ATP11C ATP13A3 ATP1B3 ATP2A2 ATP2A3 ATP2B1 ATP5F1A ATP5F1E ATP5MC2 ATP5MF ATP5MG ATP5MGL ATP5PF ATP6AP1 ATP6V0A1 ATP6V0A2 ATP6V0B ATP6V0D1 ATP6V0E1 ATP6V0E2 ATP6V1B2 ATP6V1D ATP6V1G1 ATP8B2 ATP9B ATXN2 ATXN7L2 AVL9 AXIN1 B2M B4GALT5 BABAM1 BACH2 BAG1 BAG6 BANF1 BASP1 BAZ1A BAZ1B BAZ2A BAZ2B BBX BCAP31 BCLAF1 BDP1 BEST1 BFAR BHLHE40 BID BIN2 BIRC2 BIRC6 BLCAP BLOC1S1 BLOC1S2 BLTP1 BNIP3L BOD1L1 BPTF BRD1 BRD3 BRD4 BRD9 BRI3BP BRK1 BRPF3 BRWD3 BSG BST2 BTBD9 BTF3L4 BTG1 BTG2 BTN3A2 BUD23 C3AR1 C5 C5AR1 C5AR2 CAB39 CAB39L CABIN1 CACNA1A CACNG6 CACUL1 CALCOCO1 CALCOCO2 CALM1 CALM2 CALM3 CAMK1 CAMK1D CAMK2G CAMKK2 CAMLG CAMTA1 CAMTA2 CANX CAP1 CAPN15 CAPNS1 CAPZA1 CAPZA2 CAPZB CARD16 CARD8 CARF CARS2 CASP1 CASP3 CASP8AP2 CAST CAT CBFA2T3 CBX4 CC2D1A CC2D2B CCAR1 CCDC12 CCDC121 CCDC125 CCDC170 CCDC186 CCDC191 CCDC28B CCDC59 CCDC88B CCL23 CCND2 CCND3 CCNDBP1 CCNI CCNL1 CCNT2 CCR3 CCS CCT6A CD164 CD2AP CD300LF CD302 CD33 CD37 CD44 CD46 CD47 CD52 CD55 CD58 CD63 CD74 CD84 CDA CDC26 CDC27 CDC42 CDC42SE1 CDC42SE2 CDC5L CDK11B CDK12 CDK5RAP2 CDKN2D CEACAM5 CEBPB CEBPE CELF2 CEMIP2 CENATAC CEP295 CEP350 CEP63 CERS5 CERT1 CES2 CFAP119 CFD CFL1 CHD1 CHD2 CHD3 CHD7 CHFR CHML CHMP1A CHMP1B CHMP2A CHMP3 CHMP4A CHMP4B CHMP6 CHP1 CHPT1 CHST11 CHST13 CHST15 CHTOP CIAO2A CIB1 CIC CIRBP CIRSR CKAP4 CLASRP CLC CLDN15 CLDN9 CLDND2 CLEC12A CLINT1 CLIP1 CLK1 CLN3 CLPTM1L CLPX CLSTN3 CLUH CMTM6 CMTR2 CNN2 CNOT11 CNOT6 CNOT8 CNPY3 CNTRL COG2 COL9A2 COL9A3 COLGALT1 COMMD10 COMMD3 COMMD7 COPB2 COPE COQ7 CORO2A CORO7 COTL1 COX20 COX4I1 COX6B1 COX8A COXFA4 CPEB2 CPNE1 CPNE3 CPPED1 CPT1A CR1 CRACDL CRACR2B CRCP CREBBP CREBRF CREG1 CRNKL1 CROCC CRYZL1 CSDE1 CSF2RA CSF2RB CSNK1A1 CSNK1D CSNK1E CSNK1G2 CSNK2A1 CSNK2B CSPP1 CSRP1 CSTB CTCF CTDNEP1 CTDP1 CTDSP1 CTR9 CTSA CTSB CTSC CTSD CTSK CTSZ CUL3 CWC15 CWC27 CWF19L1 CWF19L2 CXCR4 CYB5R3 CYB5R4 CYBB CYFIP2 CYLD CYP20A1 CYP2R1 CYP4F12 CYP4F3 CYRIB CYSLTR1 CYTH1 CYTH4 CYTIP DACH1 DAGLB DAPK1 DAPP1 DBI DBNL DBT DCAF1 DCAF10 DCAF15 DCAF6 DCP1A DCTN3 DCTN4 DCUN1D3 DDX21 DDX24 DDX27 DDX42 DDX43 DDX46 DDX59 DDX6 DDX60 DEK DENND1B DENND4B DENR DGAT2 DGCR2 DGCR6L DGKA DGKQ DGKZ DGUOK DHPS DHRS7 DHRS9 DHRSX DHX36 DHX40 DIAPH2 DICER1 DIP2A DIS3 DLAT DLD DLGAP4 DMTF1 DNAJA1 DNAJB1 DNAJB14 DNAJB6 DNAJC21 DNAJC3 DNAJC5 DNAJC7 DNMT1 DNTTIP2 DOCK11 DOCK5 DOCK8 DOK2 DOK3 DR1 DRAP1 DSC2 DSTYK DTX3L DTX4 DUSP1 DUSP6 DUT DYNC1H1 DYNC1I2 DYNC1LI2 DYNLL1 DYNLL2 DYRK1A DYRK2 EBNA1BP2 ECD ECH1 EED EEF1A1 EEF1D EEPD1 EFHD2 EHBP1L1 EHD1 EIF1 EIF1AX EIF2AK2 EIF3A EIF3D EIF3F EIF3H EIF3I EIF3J EIF3M EIF4A1 EIF4B EIF4E2 EIF4G2 EIF4G3 EIF4H EIF5 EIF5B ELF2 ELMO1 ELOB ELOC ELOVL5 ELP3 EMB EMC3 EMD EML4 ENGASE ENO1 ENOSF1 ENOX2 ENSA EP300 EPB41 EPC1 EPC2 EPN1 EPN2 EPS15 EPS15L1 ERBIN ERP29 ERP44 ERV3-1 ESCO1 ESS2 ETS1 ETV3 EVI2B EVI5 EVL EWSR1 EXOC1 EXOC6 EZH1 EZR F5 FAAP20 FAM107B FAM110A FAM111A FAM117A FAM120A FAM133A FAM133B FAM13B FAM168A FAM193A FAM193B FAM222B FAM53C FAM78A FANCA FAR1 FARSA FAU FBRS FBXL5 FBXO11 FBXO44 FBXO7 FBXO9 FCER1G FCGR2A FCGRT FCN1 FES FFAR2 FGD3 FGFR1OP2 FHL3 FHOD1 FIP1L1 FIS1 FKBP1A FKBP5 FKBP8 FKRP FLNA FLOT1 FLOT2 FLVCR1 FMNL1 FNBP1 FNTA FOS FOSB FOSL2 FOXN2 FOXN3 FOXO3 FOXP1 FRMD4A FRY FTH1 FTL FTO FUBP1 FURIN FXR1 FYB1 G3BP2 G6PD GAB1 GABARAPL2 GABPA GABRR2 GAK GALNT10 GALNT6 GALT GAPDH GAPT GATA1 GCC2 GCNT2 GDI1 GDI2 GDPD5 GFER GFI1B GFOD1 GGA2 GGNBP2 GHDC GID8 GIGYF1 GIGYF2 GIT2 GK5 GKAP1 GLI4 GLIPR1 GLIPR2 GLMP GLRX GLUL GM2A GMEB1 GMFB GNAI3 GNAQ GNAS GNB1 GNB2 GNG2 GNG5 GOLGA2 GOLGA4 GOLGA8B GOLIM4 GOLM2 GOLPH3 GPAA1 GPATCH1 GPI GPN2 GPR160 GPR65 GPX4 GRB2 GRIPAP1 GRK6 GSDMB GSDMD GSE1 GSK3A GSN GSR GTF2I GTF3C2 GUCD1 GUK1 H1-10 H2AC6 H2AZ2 H3-3A H3-3B HARS2 HAT1 HBP1 HDAC2 HDGF HDGFL3 HEATR5B HEBP2 HECA HECTD3 HERC4 HEXD HHEX HIF1A HIF1AN HIP1 HIPK1 HIPK2 HIPK3 HK3 HLA-A HLA-B HLA-C HLA-DPB1 HLA-DRB5 HLA-E HLA-F HLX HM13 HMGA1 HMGB1 HMGN2 HMGXB4 HNRNPA0 HNRNPA3 HNRNPC HNRNPDL HNRNPH1 HNRNPK HNRNPL HNRNPM HNRNPR HNRNPU HNRNPUL1 HOMER2 HOOK3 HP1BP3 HPD HSCB HSD17B11 HSD17B4 HSDL2 HSH2D HSP90AA1 HSP90AB1 HSPA1A HSPA9 HYCC1 HYCC2 ID2 IDH3G IDS IER2 IFFO1 IFITM2 IFNAR2 IFRD1 IGHMBP2 IK IKZF5 IL17RA IL18R1 IL18RAP IL32 IL33R IL4R IL5RA IL6R ILF2 ILK ILKAP IMMT IMP3 ING4 INO80E INPP5A INPP5B INPP5K INPPL1 INTS1 INTS4 IPCEF1 IPMK IPO13 IPO8 IPO9 IQCB1 IQGAP2 IRAG2 IRF1 IRF3 IRF9 IRS2 ISG20L2 ITFG2 ITGA2B ITGA4 ITGA6 ITGAL ITGAM ITGAX ITGB2 ITGB7 ITM2A ITPK1 ITPKB ITPRIP ITSN2 IVD IWS1 JAK1 JAML JAZF1 JKAMP JMJD1C JOSD2 JPT1 JUNB JUND JUP KANK1 KANSL1 KAT2B KAT6A KAT8 KBTBD11 KCNAB2 KCNC4 KCNE1 KCNH2 KCNK6 KCNK7 KCNQ1 KCTD12 KDM5A KDM5B KDM5C KDM6B KDM7A KHDC4 KHSRP KIAA0232 KIAA0586 KIAA0930 KIAA1143 KIDINS220 KIF13B KIF21B KIF2A KIF5B KIFC2 KIN KLB KLF13 KLF15 KLF2 KLF3 KLF5 KLHDC3 KLHL17 KLHL20 KLHL24 KLHL28 KLHL42 KLHL5 KLHL6 KLHL7 KLHL9 KLRG1 KMT2A KMT2C KMT2D KMT2E KMT5A KMT5C KPNA6 KRABD2 KSR1 LAIR1 LAMP1 LAMP2 LAMTOR4 LAMTOR5 LARP1 LARP7 LARS1 LASP1 LASP1NB LAT2 LBR LCAT LCP1 LCP2 LDB1 LDHA LENG8 LEPROTL1 LGALS8 LGALS9 LGALS9C LHFPL2 LIG1 LILRB2 LIMD2 LIMS1 LIN52 LITAF LMAN2 LMBR1L LMNB1 LMO4 LOC122455342 LONP2 LPAR2 LPCAT2 LPGAT1 LRCH3 LRFN1 LRP10 LRPAP1 LRRC28 LRRC43 LRRC58 LRRFIP1 LRRFIP2 LRSAM1 LSM10 LSM8 LSP1 LTB LTB4R LTN1 LUC7L LUC7L2 LY96 LYL1 LYN LYSMD4 LYST LYZ M6PR MACC1 MACIR MACROH2A1 MAFK MAGED1 MAML3 MAN1A2 MAN2C1 MAP1LC3A MAP2K2 MAPK3 MAPKAPK2 MAPKBP1 MAPRE1 MAPRE2 MARCHF1 MARCHF2 MARCHF6 MARCHF8 MARCKSL1 MARF1 MARK3 MARS1 MAST3 MAST4 MATR3 MAX MAZ MBD6 MBNL1 MBOAT7 MBP MCL1 MCRIP1 MDM4 MED13L MED15 MED6 MEF2D MEGF9 METAP2 METRNL METTL15 METTL22 METTL26 MFGE8 MFN1 MGAT1 MGME1 MIA3 MIDN MIER1 MIGA1 MILR1 MKNK2 MLKL MLYCD MMGT1 MMS22L MNDA MOB1A MOB3A MORF4L1 MPEG1 MPG MPHOSPH8 MPHOSPH9 MPP1 MPP7 MPST MPZL3 MRFAP1L1 MRPL20 MRPL41 MRPL43 MRPL45 MRPL47 MRPL51 MRPL52 MSL3 MSN MSRB3 MTCH1 MTF2 MTFR1L MTHFD1 MTHFR MTIF3 MTMR3 MTPN MXD1 MXD4 MYADM MYCBP2 MYD88 MYL12A MYL12B MYL6 MYO15B MYO18A MYO1F MYO1G MYO5A MYSM1 MZT2A MZT2B NAA10 NAA16 NAA35 NAA50 NAA60 NAA80 NAALADL1 NABP1 NACA NAMPT NAP1L1 NAPA NBEAL2 NBN NBPF10 NBPF11 NBPF12 NBPF14 NBPF19 NBPF26 NBPF9 NCALD NCAM1 NCBP3 NCF4 NCLN NCOA4 NCOR1 NDE1 NDUFA1 NDUFA13 NDUFA6 NDUFAF5 NDUFB1 NDUFB10 NDUFB11 NDUFB9 NDUFC1 NDUFV1 NEDD1 NEDD8 NEMF NEU1 NF1 NFATC2 NFATC2IP NFATC3 NFE2 NFIL3 NFKBIB NFX1 NFYC NHERF1 NHSL2 NIBAN1 NIBAN3 NIN NINJ1 NIPBL NKAP NKTR NLGN3 NLRC5 NLRP1 NLRP12 NMI NOL10 NOL7 NONO NOP10 NOP58 NOTCH1 NPC2 NPIPB13 NPM1 NR3C1 NRBP1 NRDC NRDE2 NSD1 NSD3 NSF NSL1 NSMCE3 NSUN4 NTAN1 NTMT1 NTNG2 NUBP2 NUCB2 NUCKS1 NUCLEOLIN NUDT4 NUFIP2 NUP210 NUP42 NUP50 NUP98 NXF1 NXPE3 OARD1 ODF2 ODF2L OGA OLIG2 OR52K1 OR7C1 ORMDL1 ORMDL2 OS9 OSBPL8 OST4 OSTF1 OTUD5 OXA1L P2RX1 P2RX7 P2RY13 P2RY8 P4HB PA2G4 PAAF1 PABPC1 PABPC4 PADI2 PADI4 PAFAH1B1 PAFAH1B2 PAFAH2 PAK1 PAK2 PAN3 PAPOLA PARP11 PARP4 PARP8 PARP9 PARVG PATJ PAX2 PAXX PBXIP1 PCBP2 PCF11 PCGF5 PCIF1 PCM1 PCNP PCNX1 PCSK7 PCTP PCYOX1 PDAP1 PDCD4 PDCL3 PDE11A PDE3B PDIA3 PDK1 PDK3 PDK4 PDLIM7 PDPN PDS5B PDXK PEAK1 PECAM1 PELI1 PET100 PFDN1 PFKFB4 PFN1 PGAM1 PGD PGK1 PGLS PGM2 PGM2L1 PGP PHACTR4 PHAF1 PHF12 PHF14 PHF20 PHF20L1 PHF21A PHF3 PHF8 PHGDH PHIP PHYKPL PIGX PIH1D1 PIK3AP1 PIK3C2A PIK3CD PIK3CG PIK3R6 PIM1 PIM2 PIN1 PJA2 PKM PLAAT5 PLAUR PLCB2 PLCG2 PLEK PLEKHA2 PLEKHA3 PLEKHG3 PLEKHH2 PLEKHM1 PLIN2 PLIN5 PLP2 PLSCR1 PLXNC1 PMVK PNN PNPLA6 PNRC1 POC1B POLA1 POLB POLE3 POLE4 POLH POLR2E POLR2J3 POLR3GL POM121C POU2F1 POU5F2 PPDPF PPIA PPID PPIG PPIP5K2 PPM1F PPP1CB PPP1R12A PPP1R18 PPP1R2 PPP1R8 PPP2R2A PPP3CA PPP4C PPP4R3A PPP4R3B PQBP1 PRDM2 PRDM5 PRDX5 PRELID1 PREX1 PRKAR1A PRKAR2A PRKCB PRKCD PRKCZ PRKX PRLHR PRMT2 PRPF38A PRPF38B PRPF39 PRPF40A PRPF6 PRPF8 PRR14L PRR5L PRRC2C PSEN1 PSIP1 PSMA4 PSMA7 PSMB1 PSMB2 PSMB4 PSMB9 PSMC1 PSMD1 PSMD2 PSMD4 PSMD7 PSME1 PSME3IP1 PSTPIP1 PTAFR PTAR1 PTBP1 PTBP3 PTEN PTK2B PTMA PTMS PTPN1 PTPN11 PTPN12 PTPN18 PTPN2 PTPN7 PTPRC PTPRE PUM1 PUM2 PURB PXN PYGL PYM1 PYROXD2 QKI R3HCC1 R3HDM4 RAB11A RAB11B RAB11FIP1 RAB11FIP4 RAB14 RAB18 RAB1B RAB27A RAB29 RAB2A RAB2B RAB31 RAB35 RAB37 RAB3D RAB5B RAB5C RAB6A RABGAP1L RAC1 RAC2 RAD21 RAD23A RAF1 RALB RALGAPA2 RALGPS2 RANBP3 RAP1A RAPGEF6 RARA RASAL3 RASGRP2 RASGRP4 RASSF1 RASSF5 RASSF7 RBBP4 RBBP6 RBIS RBL1 RBL2 RBM22 RBM23 RBM25 RBM26 RBM27 RBM3 RBM33 RBM38 RBM4 RBM4B RBM5 RBM6 RBPJ RBX1 RC3H1 RCC2 RCN3 RCOR1 RCSD1 RDX REEP4 RELCH RELT RESF1 REST RETREG2 RETREG3 REV3L REXO2 RFFL RGS1 RGS16 RGS18 RHBDD1 RHBDD2 RHBDL2 RHOB RHOBTB3 RHOQ RICTOR RILPL2 RIN3 RINL RIOK3 RIPK1 RIPK2 RIPK3 RIT1 RMDN1 RNASET2 RNF114 RNF115 RNF122 RNF138 RNF145 RNF166 RNF167 RNF169 RNF170 RNF213 RNF214 RNF216 RNF34 RNF44 RNFT1 RNMT RNPEP RNPEPL1 RNPS1 ROCK2 ROMO1 RPL12 RPL13A RPL15 RPL18A RPL21 RPL22 RPL23 RPL23A RPL24 RPL26 RPL26L1 RPL27 RPL27A RPL28 RPL29 RPL3 RPL30 RPL31 RPL32 RPL34 RPL35A RPL36 RPL36AL RPL37 RPL37A RPL38 RPL39 RPL41 RPL5 RPL7 RPL7A RPL8 RPL9 RPLP2 RPS12 RPS13 RPS14 RPS15 RPS16 RPS20 RPS21 RPS24 RPS25 RPS26 RPS27A RPS28 RPS29 RPS5 RPS6 RPS6KA1 RPS6KA2 RPS6KA3 RPS6KA5 RRAGD RRBP1 RRP7A RSBN1 RSBN1L RSF1 RSRC2 RSU1 RTF1 RTF2 RTN3 RTN4 RUFY2 RUNDC1 RUNX1 RUNX3 RUSF1 RXRA RXRB S100A10 S100A4 S100A6 S100A9 S100P S100PBP SAFB2 SAMD4B SAMD9 SAMSN1 SARAF SARS1 SART3 SASH3 SASS6 SAT1 SCAF1 SCAMP1 SCAPER SCFD1 SCLT1 SCO2 SCPEP1 SCRN1 SCYL3 SDCBP SDF4 SDHAF2 SEC24C SEC61G SEC62 SECISBP2L SELENOK SELENOM SELENOT SELL SELPLG SEMA4D SENP1 SENP5 SENP6 SENP7 SEPTIN1 SEPTIN6 SEPTIN7 SEPTIN9 SERBP1 SERF2 SERINC1 SERINC5 SERP1 SERPINA1 SESN3 SET SETD2 SETD5 SF3A1 SF3A2 SF3A3 SF3B2 SF3B6 SFPQ SFSWAP SFT2D2 SFT2D3 SGK1 SGSM1 SH2D3C SH3BGRL3 SH3BP1 SH3GLB1 SH3KBP1 SHOC2 SIGIRR SIGLEC8 SIK3 SIN3B SIPA1 SIRAL2 SIRPA SIRPB1 SIRT2 SIRT7 SKAP2 SLC12A6 SLC16A3 SLC18A2 SLC25A11 SLC25A13 SLC25A16 SLC25A37 SLC25A40 SLC25A46 SLC26A6 SLC29A1 SLC31A2 SLC35E1 SLC40A1 SLC43A2 SLC44A2 SLC4A1AP SLC4A2 SLC60A2 SLC8B1 SLC9D1 SLCO3A1 SLFN13 SLK SLMAP SLTM SLU7 SMAD2 SMAD3 SMAD5 SMAP2 SMARCA2 SMARCA4 SMARCA5 SMARCB1 SMARCC2 SMC1A SMC3 SMC4 SMC5 SMC6 SMCHD1 SMCR8 SMIM10L1 SMIM12 SMIM17 SMIM7 SMPD1 SMPD3 SMPD4 SNAP23 SNAPC3 SNRNP25 SNRNP70 SNRPB SNRPG SNTB2 SNU13 SNX11 SNX6 SOD2 SORL1 SOS2 SP100 SP110 SP140 SP140L SPAG9 SPCS3 SPECC1L SPEN SPG7 SPHK2 SPI1 SPINT2 SPNS3 SPOP SPPL2A SPRY2 SPRYD3 SPSB3 SPTAN1 SPTBN1 SQSTM1 SREK1 SRGAP1 SRGAP2C SRGAP3 SRGN SRP54 SRPK1 SRRM1 SRRM2 SRRT SRSF11 SRSF2 SRSF3 SRSF4 SRSF5 SRSF6 SSBP3 SSH2 SSH3 SSR1 SSR3 STAG2 STAM2 STARD10 STAT2 STAT5B STAT6 STAU1 STEEP1 STK10 STK11 STK17B STK25 STK38L STK4 STT3B STX16 STX3 STX4 STX7 STXBP3 SUB1 SUCO SUMO2 SUN2 SUZ12 SVIL SWI5 SYMPK SYNE1 SYNE2 SYNJ1 SYTL1 TACC1 TADA3 TAF10 TAF13 TAF15 TAF1D TAF3 TAF5 TAF7 TAGAP TAGLN2 TANGO2 TAOK1 TAOK2 TAOK3 TAP1 TAPBP TAPT1 TARDBP TATDN2 TAX1BP1 TBC1D1 TBC1D10B TBC1D10C TBC1D17 TBCA TBL1X TBL1XR1 TBL3 TCEANC2 TCERG1 TCF7 TCIRG1 TECPR2 TECR TEKTIP1 TENT2 TENT5A TERF2IP TES TET2 TET3 TFCP2 TFEB TFF3 TFRC TGFA TGFB1 TGOLN2 THAP12 THOC2 THOC5 THRAP3 THSD4 TIAM2 TIMP2 TIPE1 TK2 TLE4 TLK2 TM6SF1 TM9SF2 TMA7 TMBIM6 TMC6 TMC8 TMED3 TMED4 TMEM101 TMEM106B TMEM120A TMEM164 TMEM167B TMEM179B TMEM181 TMEM186 TMEM192 TMEM219 TMEM250 TMEM256 TMEM273 TMEM33 TMEM38A TMEM43 TMEM50A TMEM59 TMEM80 TMEM87A TMLHE TMOD2 TMOD3 TMSB4X TMT1A TMUB2 TNFAIP8 TNFRSF14 TNIK TNIP1 TNK2 TNNI2 TNRC6A TNRC6B TNRC6C TOB1 TOLLIP TOP1 TOP2B TOPBP1 TOR1AIP1 TOX2 TP53INP1 TPD52L2 TPGS2 TPI1 TPM4 TPP1 TPP2 TRA2A TRA2B TRABD TRAF3IP3 TRAF7 TRAM1 TRANK1 TRAPPC2 TRIB1 TRIM14 TRIM24 TRIM33 TRIM38 TRIM41 TRIM44 TRIM56 TRIML2 TRIOBP TRIP4 TRIR TSEN34 TSEN54 TSLIG1 TSNAX TSPAN14 TSPYL1 TSR3 TST TTC1 TTC14 TTF1 TTI1 TTPAL TUBA1A TUBA1B TUBA1C TUBA4A TUBB TUBGCP4 TUG1 TUSC2 TUT4 TUT7 TXLNA TXN TXNIP TXNL1 TXNRD2 TYK2 TYMP U2AF1 U2SURP UBA1 UBA2 UBA52 UBA6 UBALD2 UBASH3B UBB UBE2B UBE2E3 UBE2F UBE2I UBE2J1 UBE2L3 UBE2N UBE2R2 UBE3A UBL3 UBL4A UBL5 UBL7 UBN1 UBOX5 UBP1 UBQLN4 UBR4 UBR5 UBXN4 UBXN7 UCHL5 UCKL1 UCP2 UFD1 UGGT1 UNC13D UNC93B1 UPF1 UPF2 UPF3B UQCR11 UQCRB UQCRQ USF1 USF3 USP1 USP16 USP19 USP28 USP32 USP33 USP34 USP39 USP8 UTRN VAMP1 VAMP2 VAMP8 VAPA VASP VCL VEGFB VEZF1 VIM VIPAS39 VIRMA VKORC1L1 VMA12 VPS13A VPS13C VPS28 VPS35 VPS41 VPS45 VPS4B VPS53 VPS72 VPS8 VRK1 VRK3 VSIR VSTM1 VTA1 VTI1A VWCE WAC WARS1 WAS WASF2 WASHC4 WBP1L WBP2 WDR13 WDR26 WDR70 WDR73 WDR82 WIPF1 WIPF2 WIPI1 WIPI2 WNK1 WSB1 WSB2 WWP2 XIAP XKR8 XPO1 XPO6 XRCC5 XRCC6 XRN1 XRN2 YBX1 YIPF3 YIPF4 YIPF6 YLPM1 YME1L1 YTHDC1 YTHDF2 YY1 ZBP1 ZBTB11 ZBTB18 ZBTB44 ZBTB49 ZBTB6 ZBTB7A ZC3H13 ZC3H14 ZC3H15 ZC3H18 ZC3H3 ZC3H6 ZC3H7A ZC3HAV1 ZCCHC17 ZDHHC2 ZDHHC20 ZDHHC7 ZEB2 ZFAND2A ZFAND5 ZFC3H1 ZFP14 ZFP36L2 ZFR ZFYVE26 ZHX1 ZHX2 ZKSCAN1 ZMAT1 ZMAT2 ZMAT3 ZMYND11 ZMYND8 ZNF106 ZNF107 ZNF236 ZNF268 ZNF281 ZNF292 ZNF296 ZNF354A ZNF358 ZNF439 ZNF445 ZNF468 ZNF529 ZNF561 ZNF589 ZNF609 ZNF638 ZNF641 ZNF644 ZNF687 ZNF700 ZNF721 ZNF727 ZNF740 ZNF800 ZNFX1 ZNHIT1 ZNRF2 ZRANB1 ZSCAN12 ZSCAN29 ZSWIM1 ZXDC ZYX

Column: ALL-80-570-s003.xlsx-C4-ensembl_gene_id
Genes (2185): AASDH AATF ABAT ABCA7 ABCD1 ABCF1 ABCG1 ABHD15 ABHD2 ABHD5 ABHD8 ACAA2 ACAD10 ACADVL ACAP1 ACAP3 ACBD5 ACCS ACIN1 ACO1 ACP3 ACP5 ACSF2 ACSS1 ACTB ACTG1 ACTN1 ACTN4 ACTR10 ACTR1A ACTR2 ACTR3 ACVR1B ADAM19 ADAM28 ADARB1 ADD1 ADD3 ADGRE2 ADGRE3 ADGRG3 ADH1B ADIPOR2 ADORA3 AEBP2 AFAP1L1 AFF4 AFTPH AGER AGFG2 AGL AGO3 AGTPBP1 AGTRAP AHCTF1 AHR AK2 AK3 AKAP11 AKAP13 AKAP9 AKNA AKT1 ALCAM ALDH3B1 ALKBH5 ALOX15 ALOX5 ALOX5AP ALYREF AMBRA1 AMD1 AMFR AMPD3 AMZ2 ANAPC15 ANAPC16 ANAPC7 ANKLE2 ANKRD11 ANKRD13A ANKRD13D ANKRD18A ANKRD36B ANKRD44 ANP32A ANP32B ANTXR2 ANXA1 ANXA2 AP1G2 AP1M1 AP3B1 AP5Z1 APBB1IP APC APH1A APLF APLP2 APMAP APOBEC3A APOBEC3C APOBEC3F APOBR APOLD1 APOOL APRT ARAF ARAP1 ARAP3 AREG ARF1 ARF3 ARFGEF1 ARFGEF2 ARFRP1 ARGLU1 ARHGAP1 ARHGAP11A ARHGAP17 ARHGAP25 ARHGAP26 ARHGAP30 ARHGAP4 ARHGAP45 ARHGDIB ARHGEF1 ARHGEF2 ARHGEF6 ARID1A ARID1B ARID3A ARID4A ARID4B ARL17A ARL4C ARL6IP5 ARL6IP6 ARL8A ARMH1 ARPC3 ARPC4 ARPC5 ARRB2 ARRDC1 ARRDC3 ASB8 ASH1L ASRGL1 ASXL1 ATAD5 ATF1 ATF2 ATF4 ATF7IP ATG2A ATG4B ATM ATOSA ATOSB ATP11C ATP13A3 ATP1B3 ATP2A2 ATP2A3 ATP2B1 ATP5F1A ATP5F1E ATP5MC2 ATP5MF ATP5MG ATP5MGL ATP5PF ATP6AP1 ATP6V0A1 ATP6V0A2 ATP6V0B ATP6V0D1 ATP6V0E1 ATP6V0E2 ATP6V1B2 ATP6V1D ATP6V1G1 ATP8B2 ATP9B ATXN2 ATXN7L2 AVL9 AXIN1 B2M B4GALT5 BABAM1 BACH2 BAG1 BAG6 BANF1 BASP1 BAZ1A BAZ1B BAZ2A BAZ2B BBX BCAP31 BCLAF1 BDP1 BEST1 BFAR BHLHE40 BID BIN2 BIRC2 BIRC6 BLCAP BLOC1S1 BLOC1S2 BLTP1 BNIP3L BOD1L1 BPTF BRD1 BRD3 BRD4 BRD9 BRI3BP BRK1 BRPF3 BRWD3 BSG BST2 BTBD9 BTF3L4 BTG1 BTG2 BTN3A2 BUD23 C3AR1 C5 C5AR1 C5AR2 CAB39 CAB39L CABIN1 CACNA1A CACNG6 CACUL1 CALCOCO1 CALCOCO2 CALM1 CALM2 CALM3 CAMK1 CAMK1D CAMK2G CAMKK2 CAMLG CAMTA1 CAMTA2 CANX CAP1 CAPN15 CAPNS1 CAPZA1 CAPZA2 CAPZB CARD16 CARD8 CARF CARS2 CASP1 CASP3 CASP8AP2 CAST CAT CBFA2T3 CBX4 CC2D1A CC2D2B CCAR1 CCDC12 CCDC121 CCDC125 CCDC170 CCDC186 CCDC191 CCDC28B CCDC59 CCDC88B CCL23 CCND2 CCND3 CCNDBP1 CCNI CCNL1 CCNT2 CCR3 CCS CCT6A CD164 CD2AP CD300LF CD302 CD33 CD37 CD44 CD46 CD47 CD52 CD55 CD58 CD63 CD74 CD84 CDA CDC26 CDC27 CDC42 CDC42SE1 CDC42SE2 CDC5L CDK11B CDK12 CDK5RAP2 CDKN2D CEACAM5 CEBPB CEBPE CELF2 CEMIP2 CENATAC CEP295 CEP350 CEP63 CERS5 CERT1 CES2 CFAP119 CFD CFL1 CHD1 CHD2 CHD3 CHD7 CHFR CHML CHMP1A CHMP1B CHMP2A CHMP3 CHMP4A CHMP4B CHMP6 CHP1 CHPT1 CHST11 CHST13 CHST15 CHTOP CIAO2A CIB1 CIC CIRBP CIRSR CKAP4 CLASRP CLC CLDN15 CLDN9 CLDND2 CLEC12A CLINT1 CLIP1 CLK1 CLN3 CLPTM1L CLPX CLSTN3 CLUH CMTM6 CMTR2 CNN2 CNOT11 CNOT6 CNOT8 CNPY3 CNTRL COG2 COL9A2 COL9A3 COLGALT1 COMMD10 COMMD3 COMMD7 COPB2 COPE COQ7 CORO2A CORO7 COTL1 COX20 COX4I1 COX6B1 COX8A COXFA4 CPEB2 CPNE1 CPNE3 CPPED1 CPT1A CR1 CRACDL CRACR2B CRCP CREBBP CREBRF CREG1 CRNKL1 CROCC CRYZL1 CSDE1 CSF2RA CSF2RB CSNK1A1 CSNK1D CSNK1E CSNK1G2 CSNK2A1 CSNK2B CSPP1 CSRP1 CSTB CTCF CTDNEP1 CTDP1 CTDSP1 CTR9 CTSA CTSB CTSC CTSD CTSK CTSZ CUL3 CWC15 CWC27 CWF19L1 CWF19L2 CXCR4 CYB5R3 CYB5R4 CYBB CYFIP2 CYLD CYP20A1 CYP2R1 CYP4F12 CYP4F3 CYRIB CYSLTR1 CYTH1 CYTH4 CYTIP DACH1 DAGLB DAPK1 DAPP1 DBI DBNL DBT DCAF1 DCAF10 DCAF15 DCAF6 DCP1A DCTN3 DCTN4 DCUN1D3 DDX21 DDX24 DDX27 DDX42 DDX43 DDX46 DDX59 DDX6 DDX60 DEK DENND1B DENND4B DENR DGAT2 DGCR2 DGCR6L DGKA DGKQ DGKZ DGUOK DHPS DHRS7 DHRS9 DHRSX DHX36 DHX40 DIAPH2 DICER1 DIP2A DIS3 DLAT DLD DLGAP4 DMTF1 DNAJA1 DNAJB1 DNAJB14 DNAJB6 DNAJC21 DNAJC3 DNAJC5 DNAJC7 DNMT1 DNTTIP2 DOCK11 DOCK5 DOCK8 DOK2 DOK3 DR1 DRAP1 DSC2 DSTYK DTX3L DTX4 DUSP1 DUSP6 DUT DYNC1H1 DYNC1I2 DYNC1LI2 DYNLL1 DYNLL2 DYRK1A DYRK2 EBNA1BP2 ECD ECH1 EED EEF1A1 EEF1D EEPD1 EFHD2 EHBP1L1 EHD1 EIF1 EIF1AX EIF2AK2 EIF3A EIF3D EIF3F EIF3H EIF3I EIF3J EIF3M EIF4A1 EIF4B EIF4E2 EIF4G2 EIF4G3 EIF4H EIF5 EIF5B ELF2 ELMO1 ELOB ELOC ELOVL5 ELP3 EMB EMC3 EMD EML4 ENGASE ENO1 ENOSF1 ENOX2 ENSA EP300 EPB41 EPC1 EPC2 EPN1 EPN2 EPS15 EPS15L1 ERBIN ERP29 ERP44 ERV3-1 ESCO1 ESS2 ETS1 ETV3 EVI2B EVI5 EVL EWSR1 EXOC1 EXOC6 EZH1 EZR F5 FAAP20 FAM107B FAM110A FAM111A FAM117A FAM120A FAM133A FAM133B FAM13B FAM168A FAM193A FAM193B FAM222B FAM53C FAM78A FANCA FAR1 FARSA FAU FBRS FBXL5 FBXO11 FBXO44 FBXO7 FBXO9 FCER1G FCGR2A FCGRT FCN1 FES FFAR2 FGD3 FGFR1OP2 FHL3 FHOD1 FIP1L1 FIS1 FKBP1A FKBP5 FKBP8 FKRP FLNA FLOT1 FLOT2 FLVCR1 FMNL1 FNBP1 FNTA FOS FOSB FOSL2 FOXN2 FOXN3 FOXO3 FOXP1 FRMD4A FRY FTH1 FTL FTO FUBP1 FURIN FXR1 FYB1 G3BP2 G6PD GAB1 GABARAPL2 GABPA GABRR2 GAK GALNT10 GALNT6 GALT GAPDH GAPT GATA1 GCC2 GCNT2 GDI1 GDI2 GDPD5 GFER GFI1B GFOD1 GGA2 GGNBP2 GHDC GID8 GIGYF1 GIGYF2 GIT2 GK5 GKAP1 GLI4 GLIPR1 GLIPR2 GLMP GLRX GLUL GM2A GMEB1 GMFB GNAI3 GNAQ GNAS GNB1 GNB2 GNG2 GNG5 GOLGA2 GOLGA4 GOLGA8B GOLIM4 GOLM2 GOLPH3 GPAA1 GPATCH1 GPI GPN2 GPR160 GPR65 GPX4 GRB2 GRIPAP1 GRK6 GSDMB GSDMD GSE1 GSK3A GSN GSR GTF2I GTF3C2 GUCD1 GUK1 H1-10 H2AC6 H2AZ2 H3-3A H3-3B HARS2 HAT1 HBP1 HDAC2 HDGF HDGFL3 HEATR5B HEBP2 HECA HECTD3 HERC4 HEXD HHEX HIF1A HIF1AN HIP1 HIPK1 HIPK2 HIPK3 HK3 HLA-A HLA-B HLA-C HLA-DPB1 HLA-DRB5 HLA-E HLA-F HLX HM13 HMGA1 HMGB1 HMGN2 HMGXB4 HNRNPA0 HNRNPA3 HNRNPC HNRNPDL HNRNPH1 HNRNPK HNRNPL HNRNPM HNRNPR HNRNPU HNRNPUL1 HOMER2 HOOK3 HP1BP3 HPD HSCB HSD17B11 HSD17B4 HSDL2 HSH2D HSP90AA1 HSP90AB1 HSPA1A HSPA9 HYCC1 HYCC2 ID2 IDH3G IDS IER2 IFFO1 IFITM2 IFNAR2 IFRD1 IGHMBP2 IK IKZF5 IL17RA IL18R1 IL18RAP IL32 IL33R IL4R IL5RA IL6R ILF2 ILK ILKAP IMMT IMP3 ING4 INO80E INPP5A INPP5B INPP5K INPPL1 INTS1 INTS4 IPCEF1 IPMK IPO13 IPO8 IPO9 IQCB1 IQGAP2 IRAG2 IRF1 IRF3 IRF9 IRS2 ISG20L2 ITFG2 ITGA2B ITGA4 ITGA6 ITGAL ITGAM ITGAX ITGB2 ITGB7 ITM2A ITPK1 ITPKB ITPRIP ITSN2 IVD IWS1 JAK1 JAML JAZF1 JKAMP JMJD1C JOSD2 JPT1 JUNB JUND JUP KANK1 KANSL1 KAT2B KAT6A KAT8 KBTBD11 KCNAB2 KCNC4 KCNE1 KCNH2 KCNK6 KCNK7 KCNQ1 KCTD12 KDM5A KDM5B KDM5C KDM6B KDM7A KHDC4 KHSRP KIAA0232 KIAA0586 KIAA0930 KIAA1143 KIDINS220 KIF13B KIF21B KIF2A KIF5B KIFC2 KIN KLB KLF13 KLF15 KLF2 KLF3 KLF5 KLHDC3 KLHL17 KLHL20 KLHL24 KLHL28 KLHL42 KLHL5 KLHL6 KLHL7 KLHL9 KLRG1 KMT2A KMT2C KMT2D KMT2E KMT5A KMT5C KPNA6 KRABD2 KSR1 LAIR1 LAMP1 LAMP2 LAMTOR4 LAMTOR5 LARP1 LARP7 LARS1 LASP1 LASP1NB LAT2 LBR LCAT LCP1 LCP2 LDB1 LDHA LENG8 LEPROTL1 LGALS8 LGALS9 LGALS9C LHFPL2 LIG1 LILRB2 LIMD2 LIMS1 LIN52 LITAF LMAN2 LMBR1L LMNB1 LMO4 LOC122455342 LONP2 LPAR2 LPCAT2 LPGAT1 LRCH3 LRFN1 LRP10 LRPAP1 LRRC28 LRRC43 LRRC58 LRRFIP1 LRRFIP2 LRSAM1 LSM10 LSM8 LSP1 LTB LTB4R LTN1 LUC7L LUC7L2 LY96 LYL1 LYN LYSMD4 LYST LYZ M6PR MACC1 MACIR MACROH2A1 MAFK MAGED1 MAML3 MAN1A2 MAN2C1 MAP1LC3A MAP2K2 MAPK3 MAPKAPK2 MAPKBP1 MAPRE1 MAPRE2 MARCHF1 MARCHF2 MARCHF6 MARCHF8 MARCKSL1 MARF1 MARK3 MARS1 MAST3 MAST4 MATR3 MAX MAZ MBD6 MBNL1 MBOAT7 MBP MCL1 MCRIP1 MDM4 MED13L MED15 MED6 MEF2D MEGF9 METAP2 METRNL METTL15 METTL22 METTL26 MFGE8 MFN1 MGAT1 MGME1 MIA3 MIDN MIER1 MIGA1 MILR1 MKNK2 MLKL MLYCD MMGT1 MMS22L MNDA MOB1A MOB3A MORF4L1 MPEG1 MPG MPHOSPH8 MPHOSPH9 MPP1 MPP7 MPST MPZL3 MRFAP1L1 MRPL20 MRPL41 MRPL43 MRPL45 MRPL47 MRPL51 MRPL52 MSL3 MSN MSRB3 MTCH1 MTF2 MTFR1L MTHFD1 MTHFR MTIF3 MTMR3 MTPN MXD1 MXD4 MYADM MYCBP2 MYD88 MYL12A MYL12B MYL6 MYO15B MYO18A MYO1F MYO1G MYO5A MYSM1 MZT2A MZT2B NAA10 NAA16 NAA35 NAA50 NAA60 NAA80 NAALADL1 NABP1 NACA NAMPT NAP1L1 NAPA NBEAL2 NBN NBPF10 NBPF11 NBPF12 NBPF14 NBPF19 NBPF26 NBPF9 NCALD NCAM1 NCBP3 NCF4 NCLN NCOA4 NCOR1 NDE1 NDUFA1 NDUFA13 NDUFA6 NDUFAF5 NDUFB1 NDUFB10 NDUFB11 NDUFB9 NDUFC1 NDUFV1 NEDD1 NEDD8 NEMF NEU1 NF1 NFATC2 NFATC2IP NFATC3 NFE2 NFIL3 NFKBIB NFX1 NFYC NHERF1 NHSL2 NIBAN1 NIBAN3 NIN NINJ1 NIPBL NKAP NKTR NLGN3 NLRC5 NLRP1 NLRP12 NMI NOL10 NOL7 NONO NOP10 NOP58 NOTCH1 NPC2 NPIPB13 NPM1 NR3C1 NRBP1 NRDC NRDE2 NSD1 NSD3 NSF NSL1 NSMCE3 NSUN4 NTAN1 NTMT1 NTNG2 NUBP2 NUCB2 NUCKS1 NUCLEOLIN NUDT4 NUFIP2 NUP210 NUP42 NUP50 NUP98 NXF1 NXPE3 OARD1 ODF2 ODF2L OGA OLIG2 OR52K1 OR7C1 ORMDL1 ORMDL2 OS9 OSBPL8 OST4 OSTF1 OTUD5 OXA1L P2RX1 P2RX7 P2RY13 P2RY8 P4HB PA2G4 PAAF1 PABPC1 PABPC4 PADI2 PADI4 PAFAH1B1 PAFAH1B2 PAFAH2 PAK1 PAK2 PAN3 PAPOLA PARP11 PARP4 PARP8 PARP9 PARVG PATJ PAX2 PAXX PBXIP1 PCBP2 PCF11 PCGF5 PCIF1 PCM1 PCNP PCNX1 PCSK7 PCTP PCYOX1 PDAP1 PDCD4 PDCL3 PDE11A PDE3B PDIA3 PDK1 PDK3 PDK4 PDLIM7 PDPN PDS5B PDXK PEAK1 PECAM1 PELI1 PET100 PFDN1 PFKFB4 PFN1 PGAM1 PGD PGK1 PGLS PGM2 PGM2L1 PGP PHACTR4 PHAF1 PHF12 PHF14 PHF20 PHF20L1 PHF21A PHF3 PHF8 PHGDH PHIP PHYKPL PIGX PIH1D1 PIK3AP1 PIK3C2A PIK3CD PIK3CG PIK3R6 PIM1 PIM2 PIN1 PJA2 PKM PLAAT5 PLAUR PLCB2 PLCG2 PLEK PLEKHA2 PLEKHA3 PLEKHG3 PLEKHH2 PLEKHM1 PLIN2 PLIN5 PLP2 PLSCR1 PLXNC1 PMVK PNN PNPLA6 PNRC1 POC1B POLA1 POLB POLE3 POLE4 POLH POLR2E POLR3GL POM121C POU2F1 POU5F2 PPDPF PPIA PPID PPIG PPIP5K2 PPM1F PPP1CB PPP1R12A PPP1R18 PPP1R2 PPP1R8 PPP2R2A PPP3CA PPP4C PPP4R3A PPP4R3B PQBP1 PRDM2 PRDM5 PRDX5 PRELID1 PREX1 PRKAR1A PRKAR2A PRKCB PRKCD PRKCZ PRKX PRLHR PRMT2 PRPF38A PRPF38B PRPF39 PRPF40A PRPF6 PRPF8 PRR14L PRR5L PRRC2C PSEN1 PSIP1 PSMA4 PSMA7 PSMB1 PSMB2 PSMB4 PSMB9 PSMC1 PSMD1 PSMD2 PSMD4 PSMD7 PSME1 PSME3IP1 PSTPIP1 PTAFR PTAR1 PTBP1 PTBP3 PTEN PTK2B PTMA PTMS PTPN1 PTPN11 PTPN12 PTPN18 PTPN2 PTPN7 PTPRC PTPRE PUM1 PUM2 PURB PXN PYGL PYM1 PYROXD2 QKI R3HCC1 R3HDM4 RAB11A RAB11B RAB11FIP1 RAB11FIP4 RAB14 RAB18 RAB1B RAB27A RAB29 RAB2A RAB2B RAB31 RAB35 RAB37 RAB3D RAB5B RAB5C RAB6A RABGAP1L RAC1 RAC2 RAD21 RAD23A RAF1 RALB RALGAPA2 RALGPS2 RANBP3 RAP1A RAPGEF6 RARA RASAL3 RASGRP2 RASGRP4 RASSF1 RASSF5 RASSF7 RBBP4 RBBP6 RBIS RBL1 RBL2 RBM22 RBM23 RBM25 RBM26 RBM27 RBM3 RBM33 RBM38 RBM4 RBM4B RBM5 RBM6 RBPJ RBX1 RC3H1 RCC2 RCN3 RCOR1 RCSD1 RDX REEP4 RELCH RELT RESF1 REST RETREG2 RETREG3 REV3L REXO2 RFFL RGS1 RGS16 RGS18 RHBDD1 RHBDD2 RHBDL2 RHOB RHOBTB3 RHOQ RICTOR RILPL2 RIN3 RINL RIOK3 RIPK1 RIPK2 RIPK3 RIT1 RMDN1 RNASET2 RNF114 RNF115 RNF122 RNF138 RNF145 RNF166 RNF167 RNF169 RNF170 RNF213 RNF214 RNF216 RNF34 RNF44 RNFT1 RNMT RNPEP RNPEPL1 RNPS1 ROCK2 ROMO1 RPL12 RPL13A RPL15 RPL18A RPL21 RPL22 RPL23 RPL23A RPL24 RPL26 RPL26L1 RPL27 RPL27A RPL28 RPL29 RPL3 RPL30 RPL31 RPL32 RPL34 RPL35A RPL36 RPL36AL RPL37 RPL37A RPL38 RPL39 RPL41 RPL5 RPL7 RPL7A RPL8 RPL9 RPLP2 RPS12 RPS13 RPS14 RPS15 RPS16 RPS20 RPS21 RPS24 RPS25 RPS26 RPS27A RPS28 RPS29 RPS5 RPS6 RPS6KA1 RPS6KA2 RPS6KA3 RPS6KA5 RRAGD RRBP1 RRP7A RSBN1 RSBN1L RSF1 RSRC2 RSU1 RTF1 RTF2 RTN3 RTN4 RUFY2 RUNDC1 RUNX1 RUNX3 RUSF1 RXRA RXRB S100A10 S100A4 S100A6 S100A9 S100P S100PBP SAFB2 SAMD4B SAMD9 SAMSN1 SARAF SARS1 SART3 SASH3 SASS6 SAT1 SCAF1 SCAMP1 SCAPER SCFD1 SCLT1 SCO2 SCPEP1 SCRN1 SCYL3 SDCBP SDF4 SDHAF2 SEC24C SEC61G SEC62 SECISBP2L SELENOK SELENOM SELENOT SELL SELPLG SEMA4D SENP1 SENP5 SENP6 SENP7 SEPTIN1 SEPTIN6 SEPTIN7 SEPTIN9 SERBP1 SERF2 SERINC1 SERINC5 SERP1 SERPINA1 SESN3 SET SETD2 SETD5 SF3A1 SF3A2 SF3A3 SF3B2 SF3B6 SFPQ SFSWAP SFT2D2 SFT2D3 SGK1 SGSM1 SH2D3C SH3BGRL3 SH3BP1 SH3GLB1 SH3KBP1 SHOC2 SIGIRR SIGLEC8 SIK3 SIN3B SIPA1 SIRAL2 SIRPA SIRPB1 SIRT2 SIRT7 SKAP2 SLC12A6 SLC16A3 SLC18A2 SLC25A11 SLC25A13 SLC25A16 SLC25A37 SLC25A40 SLC25A46 SLC26A6 SLC29A1 SLC31A2 SLC35E1 SLC40A1 SLC43A2 SLC44A2 SLC4A1AP SLC4A2 SLC60A2 SLC8B1 SLC9D1 SLCO3A1 SLFN13 SLK SLMAP SLTM SLU7 SMAD2 SMAD3 SMAD5 SMAP2 SMARCA2 SMARCA4 SMARCA5 SMARCB1 SMARCC2 SMC1A SMC3 SMC4 SMC5 SMC6 SMCHD1 SMCR8 SMIM10L1 SMIM12 SMIM17 SMIM7 SMPD1 SMPD3 SMPD4 SNAP23 SNAPC3 SNRNP25 SNRNP70 SNRPB SNRPG SNTB2 SNU13 SNX11 SNX6 SOD2 SORL1 SOS2 SP100 SP110 SP140 SP140L SPAG9 SPCS3 SPECC1L SPEN SPG7 SPHK2 SPI1 SPINT2 SPNS3 SPOP SPPL2A SPRY2 SPRYD3 SPSB3 SPTAN1 SPTBN1 SQSTM1 SREK1 SRGAP1 SRGAP2C SRGAP3 SRGN SRP54 SRPK1 SRRM1 SRRM2 SRRT SRSF11 SRSF2 SRSF3 SRSF4 SRSF5 SRSF6 SSBP3 SSH2 SSH3 SSR1 SSR3 STAG2 STAM2 STARD10 STAT2 STAT5B STAT6 STAU1 STEEP1 STK10 STK11 STK17B STK25 STK38L STK4 STT3B STX16 STX3 STX4 STX7 STXBP3 SUB1 SUCO SUMO2 SUN2 SUZ12 SVIL SWI5 SYMPK SYNE1 SYNE2 SYNJ1 SYTL1 TACC1 TADA3 TAF10 TAF13 TAF15 TAF1D TAF3 TAF5 TAF7 TAGAP TAGLN2 TANGO2 TAOK1 TAOK2 TAOK3 TAP1 TAPBP TAPT1 TARDBP TATDN2 TAX1BP1 TBC1D1 TBC1D10B TBC1D10C TBC1D17 TBCA TBL1X TBL1XR1 TBL3 TCEANC2 TCERG1 TCF7 TCIRG1 TECPR2 TECR TEKTIP1 TENT2 TENT5A TERF2IP TES TET2 TET3 TFCP2 TFEB TFF3 TFRC TGFA TGFB1 TGOLN2 THAP12 THOC2 THOC5 THRAP3 THSD4 TIAM2 TIMP2 TIPE1 TK2 TLE4 TLK2 TM6SF1 TM9SF2 TMA7 TMBIM6 TMC6 TMC8 TMED3 TMED4 TMEM101 TMEM106B TMEM120A TMEM164 TMEM167B TMEM179B TMEM181 TMEM186 TMEM192 TMEM219 TMEM250 TMEM256 TMEM273 TMEM33 TMEM38A TMEM43 TMEM50A TMEM59 TMEM80 TMEM87A TMLHE TMOD2 TMOD3 TMSB4X TMT1A TMUB2 TNFAIP8 TNFRSF14 TNIK TNIP1 TNK2 TNNI2 TNRC6A TNRC6B TNRC6C TOB1 TOLLIP TOP1 TOP2B TOPBP1 TOR1AIP1 TOX2 TP53INP1 TPD52L2 TPGS2 TPI1 TPM4 TPP1 TPP2 TRA2A TRA2B TRABD TRAF3IP3 TRAF7 TRAM1 TRANK1 TRAPPC2 TRIB1 TRIM14 TRIM24 TRIM33 TRIM38 TRIM41 TRIM44 TRIM56 TRIML2 TRIOBP TRIP4 TRIR TSEN34 TSEN54 TSLIG1 TSNAX TSPAN14 TSPYL1 TSR3 TST TTC1 TTC14 TTF1 TTI1 TTPAL TUBA1A TUBA1B TUBA1C TUBA4A TUBB TUBGCP4 TUG1 TUSC2 TUT4 TUT7 TXLNA TXN TXNIP TXNL1 TXNRD2 TYK2 TYMP U2AF1 U2SURP UBA1 UBA2 UBA52 UBA6 UBALD2 UBASH3B UBB UBE2B UBE2E3 UBE2F UBE2I UBE2J1 UBE2L3 UBE2N UBE2R2 UBE3A UBL3 UBL4A UBL5 UBL7 UBN1 UBOX5 UBP1 UBQLN4 UBR4 UBR5 UBXN4 UBXN7 UCHL5 UCKL1 UCP2 UFD1 UGGT1 UNC13D UNC93B1 UPF1 UPF2 UPF3B UQCR11 UQCRB UQCRQ USF1 USF3 USP1 USP16 USP19 USP28 USP32 USP33 USP34 USP39 USP8 UTRN VAMP1 VAMP2 VAMP8 VAPA VASP VCL VEGFB VEZF1 VIM VIPAS39 VIRMA VKORC1L1 VMA12 VPS13A VPS13C VPS28 VPS35 VPS41 VPS45 VPS4B VPS53 VPS72 VPS8 VRK1 VRK3 VSIR VSTM1 VTA1 VTI1A VWCE WAC WARS1 WAS WASF2 WASHC4 WBP1L WBP2 WDR13 WDR26 WDR70 WDR73 WDR82 WIPF1 WIPF2 WIPI1 WIPI2 WNK1 WSB1 WSB2 WWP2 XIAP XKR8 XPO1 XPO6 XRCC5 XRCC6 XRN1 XRN2 YBX1 YIPF3 YIPF4 YIPF6 YLPM1 YME1L1 YTHDC1 YTHDF2 YY1 ZBP1 ZBTB11 ZBTB18 ZBTB44 ZBTB49 ZBTB6 ZBTB7A ZC3H13 ZC3H14 ZC3H15 ZC3H18 ZC3H3 ZC3H6 ZC3H7A ZC3HAV1 ZCCHC17 ZDHHC2 ZDHHC20 ZDHHC7 ZEB2 ZFAND2A ZFAND5 ZFC3H1 ZFP14 ZFP36L2 ZFR ZFYVE26 ZHX1 ZHX2 ZKSCAN1 ZMAT1 ZMAT2 ZMAT3 ZMYND11 ZMYND8 ZNF106 ZNF107 ZNF236 ZNF268 ZNF281 ZNF292 ZNF296 ZNF354A ZNF358 ZNF439 ZNF445 ZNF468 ZNF529 ZNF561 ZNF589 ZNF609 ZNF638 ZNF641 ZNF644 ZNF687 ZNF700 ZNF721 ZNF727 ZNF740 ZNF800 ZNFX1 ZNHIT1 ZNRF2 ZRANB1 ZSCAN12 ZSCAN29 ZSWIM1 ZXDC ZYX
